Paper: PMC7052373 (part 1 of 6)
Gene lists read by software from the paper's tables and supplementary files (Rummagene). Names were converted to human gene symbols, whatever the organism studied; row order is not kept.

Column: Table_2.xlsx-up_5-8F-DDP_vs_5-8F-Unnamed_1
Caption: |log2(fold change)| > 1.5), among which 1,757 were upregulated and 1,473 were downregulated ( **Supplementary Tables 2**)  Click here for additional data file
Genes (1744): CTNNBIP1, GBX2, ADAM12, NPTXR, KAZALD1, CYSRT1, TMEM203, DKK1, ARSJ, TMC8, TMEM255A, MRC2, MYBL1, ANGPTL4, CDKN1A, CENPO, PXDC1, PHF2, ADRA1B, COPS8, HSD3B7, SDK1, ZNF696, PPP1R7, IGF2R, TMEM38A, VIM, AGFG2, SH3BGRL3, HRH1, IL4R, SSNA1, SLC61A1, KIF18B, PDE4B, SORBS3, DUSP5, CNKSR3, DUSP4, TSPAN15, ETS1, TNFAIP3, HLA-DMA, SAPCD2, SDC4, TMEM74, CHST3, AMIGO1, MTMR14, CARD6, STN1, SERTAD1, RETREG2, H4C8, FUCA1, SLC52A2, ULBP3, AFAP1, PPIF, TSPAN4, CSF2, GPR137B, TRANK1, ZNF142, LIPH, SHISA2, CDC42EP3, ARHGAP23, GPER1, CSF1, IGFBP3, LAMA4, ZC3H12C, PSMB9, CD59, TEX261, HLA-A, CAMK2N2, ZNF512B, CCBE1, PTPRE, SMCO4, APLP1, CTSL, DNASE2, CPT1A, YKT6, LRP5, OASL, MAML3, CDK5R2, FHOD3, TLN1, SLC26A2, SAMD9, SEMA4D, CLIC1, EVI2A, SYNPO, MT2A, ZNF689, MBP, IGFBP7, MICAL2, CHST2, USB1, MEAK7, RHOG, ARHGAP31, REPS2, CRYL1, SELENOW, EPCAM, TK1, IL4I1, CCDC93, VASH1, DNPEP, CXCL11, HLA-E, SCARA3, TCF19, INSYN2B, CD47, PODXL, TBC1D13, MPP2, PDZD4, RNF181, ADGRE5, DHX58, PLAGL2, FGFR1, NMNAT2, SERPINA1, B3GLCT, CYP4F11, LRP10, TLN2, NSMF, ZNF827, GLI2, EBI3, ARRDC4, SLC39A1, WBP1L, VAMP5, RGMB, MTCL2, BLOC1S2, WNT10A, SPATS2L, CAPN1, PDK2, IRX4, PHF19, INSIG2, URM1, HIF1AN, SGCB, FZD7, NFKBIA, TIPE1, PAK1, SPHK1, TSC22D4, LAMB3, SDSL, RGS7, ATP6V0E2, RNF20, TNNT1, ATP6V0D1, AKR1C3, POPDC3, RUSC2, ABCG1, EGFR, IKBKE, CLTB, ARHGEF11, MAN1B1, CCDC9B, SOCS1, UPF1, FUT4, CYP20A1, ILKAP, FLOT1, DPF1, WDFY1, SOCS2, TPM3, NT5C3B, SP8, ARHGDIB, ABTB3, FN1, MAVS, UBTF, ATP1B1, DBF4B, TMOD1, CRLF1, FAM89B, POM121, OST4, ZNF101, BDNF, RAB5C, PRAG1, LY96, ZNF736, C1orf21, ARHGAP29, CITED4, FRZB, CXCL10, APOL3, C1R, FABP4, FLNB, CIZ1, LAPTM4A, TRMT2B, SH3TC2, CYP26B1, H3C4, SEMA3C, H2BC11, ADD1, NRG2, GAS6, SECTM1, BIRC5, ORAI1, ZNF488, SEC16A, CCDC186, PTX3, BAG3, VKORC1, SLC39A13, SNX11, PARP4, POP7, ZNF222, ADAM23, CRMP1, AHNAK, INAFM2, CD274, MGAT5, PDLIM7, TAP1, CD74, GRINA, TRIM22, FHL3, IRAK2, XDH, PLAC8, GJC1, BCAS4, ZNHIT1, FAM171B, BCL7B, HS1BP3, SNX33, NAGK, TMEM255B, NAV2, CCNQ, PDGFA, PRMT2IP, FRMD6, CEACAM1, CAMK1, CCND1, CCND3, CHPF, GLT8D2, STARD13, SPAG9, BIRC3, IL32, FOXL1, BACH1, RNPEPL1, PKN1, CBR3, GPC1, C1QL1, TMED9, GRB10, APOL2, QRICH2, TRIM8, TUBA4A, UCK1, IFI27, ITM2C, NUAK2, ABCA3, FBXL16, CD58, POFUT4, TMEM219, RGS14, UNC50, EGFL7, IL10RB, CD99L2, TUBA1A, NTN1, PTK7, ANTXR1, XRCC5, SYTL4, ITM2B, STX11, CERS5, BTN2A1, FOXD1, EHD1, FICD, P3H4, ZNF768, NDRG1, TTC9, BRPF3, NKIRAS2, ATP6V0E1, PTGR1, PLEKHO2, GSTO1, TMEM121, S100A11, SASH1, ZNF185, ABL2, SERPINE2, MAP4K4, KCMF1, SLC15A3, UAP1L1, LDOC1, TRAPPC6A, FAM20C, ZBTB4, ZNF367, AGBL5, TNFRSF9, PHLDB2, RDM1, ZWINT, TXN, SP140, STC2, GNS, CIB2, SPOCK1, RNF114, ZSWIM4, CROT, BMP4, CHST15, TPM4, UBD, PLCXD2, MZT2B, ADM, SPRED2, FAM229B, FAM114A1, RGS9, GINM1, EEIG2, TBCC, TRAF2, TMOD3, JAG1, FRMD5, SYDE1, RELL1, ABLIM3, STAT1, GORASP2, PLA2G15, RGS19, ILK, FCMR, IFIT1, SPACA9, CKAP4, MOB4, FLI1, SPRY4, MKI67, IFI27L2, NAB1, EMP3, CPQ, SUMO1, ENPP1, ANXA10, ASL, RRBP1, UPP1, CIT, SMPDL3A, LY6K, CPA4, MVB12B, ZC3HAV1, NPDC1, PDZD2, PARVA, CXCL8, SPATC1L, ZDHHC18, TMEM71, RNASEH2C, HOXB7, TMEM171, TRIM14, PANX2, RAET1G, SCAMP4, SP140L, EMP1, CALB2, NIPAL1, ZNF511, JOSD2, FOXL2NB, OGFRL1, PTPN18, SQSTM1, HMGA2, CS, ADAM8, TMEM40, ORMDL1, LOXL1, CERCAM, DUSP10, HYI, PGM3, P2RY2, FSTL1, RUNX1, CTSZ, EVI5L, DNER, TMEM35B, BMP2, TRAPPC1, UBA7, MCAM, DNAJC5, MAGEB2, ABHD11, GIPC1, MYLK, LHX1, MAFB, DMBT1, ZFAND2B, CD63, TIMP4, GBP4, PGAP6, GINS3, NR1H2, POLE4, NT5M, IL18, CACNG6, PNMA2, BOD1, HOXD11, FCGRT, CHPF2, C1QTNF2, CTSD, LIMS2, MMD, ITPRID2, CCM2, PI4K2B, PTPN1, PHC2, RAB11FIP5, ETV1, GLIPR2, PDLIM3, FMNL3, ZER1, HOXB13, NENF, NRGN, KIFC3, SLC31A2, PAEP, NELFB, NUDT18, WDR5, FBXW4, LCP1, DNLZ, SERPINB8, SP6, IRAK1, KEAP1, MEPCE, IKBIP, CRCP, LIN37, LRRK1, C15orf62, UBE2E3, STARD3NL, ARL6IP6, SP5, FURIN, ARPC5L, STK25, GPR137, QSOX1, MICB, F2RL1, SH2D2A, NAV3, TRNP1, SATB2, CD7, HTR1D, TMEM127, FZD8, PACS2, CRLF2, IFIH1, C1orf122, EXOC7, ATXN1L, CDC42EP5, CAPNS1, PPIL3, IDS, CCDC137, ESM1, DYNC1I2, TAF6, HM13, SEPTIN8, FAM167A, ENC1, BTRC, PGAP4, CTSO, OTULINL, SEZ6L2, GSTP1, NANS, MSX2, TTC13, SPTAN1, RAET1L, FARP1, PFDN1, RHBDF2, B3GNT9, CDKN3, BAD, KRTAP2-3, WFS1, NRP1, SLC44A1, TUBB2B, EPSTI1, SERINC2, NECTIN1, ENG, ENDOD1, HIVEP3, FBN1, THSD4, IRF1, LRRC8C, EVA1C, ZNF503, DISP2, ASPHD1, PRAME, TRIM21, OAS2, SIRPA, PLXNA1, DDX39A, EEF1B2, TGM2, RAET1E, SPC24, NRG1, VAV2, MATN2, ATOX1, HSPE1-MOB4, LAP3, ANXA5, VOPP1, EDN2, RNF144A, MRFAP1, POLR2J, PRKAG2, ATG16L1, MAFF, ACKR3, SMPD1, NRIP3, MID2, MANEAL, SPRY2, RP9, PTPRF, LRP11, MCFD2, EXT1, NEK6, CAVIN2, IL27RA, ADCK2, IL15RA, IFI27L1, RBPJ, RTN4, CACNB3, UBALD2, ADCY3, TRAM2, CPNE2, CHMP3, NTSR1, SERPINB5, PAQR5, NR2F2, FBLN5, ITPRIPL2, FNDC3B, CHST14, SEMA4F, TMEM106C, ITGB5, TPM1, AMDHD1, CNPY3, ADAM19, LSR, CAVIN1, ELF4, KLF4, NR1D1, GRK5, MYO1B, GNG11, TGFB1I1, F2R, PEA15, PPFIBP1, STAP2, SAP30BP, KCNF1, ATF5, EDEM2, RAPGEF3, PPP1R14C, RAB13, ABTB2, TOR1B, GMPR, SMPD4, TRIB2, LYPD6B, ECSCR, PIK3AP1, AEN, NDOR1, TUBB4B, SAMD10, AFAP1L1, C14orf132, ZNF79, SHROOM2, ARL8A, SLC45A3, IL2RB, AKR1C1, RNF182, WWC3, SLC12A7, C2orf69, PARP3, TNFRSF12A, KCTD2, UBE2L6, UNC13D, SLC35G2, ANKRD33B, CARD16, SYNJ2, FOXF1, ATG9A, CORO7, SCN8A, ETV4, OLFM1, HERC6, SH2B3, MAPRE3, GOLGA1, RETREG1, NKX3-2, GPRIN1, ARC, AP1S2, ST6GALNAC6, MMP2, IFNGR2, BNC1, DLG5, SRPX2, RFC2, IL6, SLC7A11, DTX3L, GGCX, COL17A1, MAPK13, PML, TXK, MAFG, STRADB, NAT14, TOR1A, TBC1D2, GPR107, PARP14, ROBO4, FZD1, ANPEP, ARPC1A, CMPK2, SEMA7A, FOXC2, HOXB9, CYBA, FHL1, LAMP2, INHBA, SLC48A1, TSPAN5, ETHE1, PKIA, GNAO1, PRNP, OSBPL3, ZMIZ2, SMAD3, BRD3, ANXA11, RTN1, LMAN2L, STX17, PLAT, MMP28, SUSD5, ADAMTS1, TSPAN8, TMEM37, CLIP2, HELZ2, PLEKHB2, STYXL1, MOSPD3, RHOC, CLDN1, PLEKHG4, BRSK1, ADORA1, MILR1, LAMP3, F2RL2, LDAF1, ARL2BP, DNMBP, ALAD, LRRC8A, CXCL1, GALNT10, CAVIN3, DENND1A, ITGA5, LIMK1, MAPT, TNFSF12, TBX2, PKIG, MX2, SPOCD1, SLC12A9, AOX1, GNB5, DRAP1, PSPC1, TMEM18, ADGRG1, BTN2A2, ARHGEF40, SYT11, SAA1, ARL16, TRIM58, SH3RF3, H2AC18, POMZP3, JUP, PARD6A, MESD, HDLBP, COPZ2, TMEM198, GINS2, DDX60, RGS3, GBA1, PGPEP1, SNAI2, GTF3C5, FADD, DAGLA, COL18A1, GADD45A, NHSL1, STYK1, GBP5, ZNF189, FOSL2, GBF1, KLF10, UBTD1, COQ10B, ATOSB, SRC, CSGALNACT2, RUNDC1, HLA-DRA, RPS6KA4, TBC1D19, HPS6, RAB15, ALCAM, NF2, P4HB, STK39, ACTR1B, TIMP3, ERAP1, AAMP, SRGN, LHX2, PMAIP1, GFPT2, NANOS1, SLC67A1, PDE9A, ZNF395, ABCC3, HERC5, MARCHF4, COPS6, GPRC5A, TMEM185B, GSN, ADAMTS16, PDCD1LG2, B4GALNT1, LRFN3, EVC, CCL5, DHRS7, GRN, COL13A1, ANKS6, MFHAS1, PACC1, ADCY6, FZD4, TCEAL1, SNX17, PSMD1, EHD4, CD82, MAX, DYNLT1, NDUFB3, COL6A2, ELFN2, GOLGA2, MALL, ITGA2, IFIT2, ETV5, SRPX, TMEM43, LRP1, LAPTM5, H2BC5, STK17A, MAML2, CTDSP1, APOE, MAN2A2, NSG1, ADAMTS2, PPP1R12C, ENO2, NACC2, OSGIN1, HPCAL1, PPP2R5D, H2AC11, RIGI, ADAM15, CFAP68, ITGAV, PLAC1, TMEM245, MDGA1, NBPF10, NTN4, LARP6, TOLLIP, ZDBF2, ZNF658, BNIP3, TRPC4AP, TACSTD2, GJB2, IFI35, GALNT2, KCNS3, NMT2, DHRS12, GPRC5B, ZDHHC23, AKT1, LIMCH1, MSX1, TPRN, TMEM214, MGAT5B, SDC1, LMAN2, RFLNB, ZFP36L2, PLXNA2, FAM171A2, NES, RHBDF1, CHST1, SGO2, UNC93B1, BACE2, MYH9, LMNA, HIPK2, NGF, SERPINE1, VCL, AMFR, TP73, H3-3B, CD99, NRM, PLA2G4C, ANKRD1, RHEBL1, INPP1, FHL2, SELENON, LRIG1, EFNB1, CCDC69, PGF, KDELR2, EPHB2, ICAM1, CREB3, BRI3, SDC2, IL24, BLVRA, NPPB, L1CAM, TRIM7, HLA-B, H2BC12L, OAS1, TMEM87B, TMEM54, TCN2, KIFC1, SLC35D2, SOX17, ZNF350, ATRAID, ZNF416, GEM, CNOT9, GLTP, GLE1, ULBP2, PHETA1, MGAT4B, PRRC2B, P4HA2, TAPBPL, CYB5R2, EXT2, MELTF, DNAJB5, ARL6IP1, CAPG, LHFPL6, C1GALT1C1, TRIP6, BARD1, COTL1, SLC35C1, BACE1, TMSB10, ATP8B1, HHAT, AXL, NIBAN1, IRS1, CPZ, DAP, DGAT2, ERGIC1, TSPAN14, HRAS, MMP14, KCTD11, ZNF469, PTPRM, CXCL14, PTPRH, MFSD6, NMI, MMP1, STMN3, HOXA4, CSRP1, BIN1, PRXL2C, BCAM, TIPARP, BATF3, TP53I11, THBD, PGLS, F3, LOXL2, SOD3, CCN2, CAPN15, SLCO3A1, CTSS, MFGE8, NET1, PRRX2, DOLPP1, ARHGEF28, GNA15, KRCC1, MB21D2, STAT6, MGST3, HRCT1, SHISAL1, GALNS, AIDA, CYTH4, SAMHD1, SUMF2, LPAR1, BCAR1, LMNB2, SLMAP, JUN, IL11, EDARADD, ACTA2, CTSB, FEN1, OLFM2, B4GALNT3, ENTPD6, NGFR, UHRF1, ABR, ARPC4, CTSF, PCDHGC3, PRCP, PPP1R26, RGS10, ACOT7, PHLDA2, PSTPIP2, FST, MARCHF2, LOX, EDN1, UACA, STAT5A, EPS8, SLC41A1, IGFBP6, SLC38A10, SUSD1, AAMDC, HLA-C, CLCN4, CD109, ERP44, KRTAP3-1, FAM241B, CD68, TINAGL1, WDR1, TBC1D1, DUSP1, RRAS, POLR2D, SH3BP4, DOP1B, H1-2, WDR62, H2AX, ITGA11, MCTP1, IL2RG, ARFGEF3, CIRSR, ITM2A, SCRN1, PSKH1, CXXC1, STX4, TYRO3, ERCC1, MAPKAPK2, ECM1, NUP214, NQO1, NOCT, CDC42EP2, MGAT1, TWF2, PID1, TNIP1, FAM24B, GNB2, CNPPD1, OAZ2, NACAD, FAM13B, SPR, POFUT1, TUFT1, SLC71A2, EFHD2, CNTNAP1, HLA-F, NUAK1, CRIM1, ADGRE1, GSR, PLEC, PXN, PNKD, TUBB2A, TRIOBP, ITGBL1, PIP5K1C, STK16, TACC3, ZNFX1, AMIGO2, TMEM237, TMEM140, SMAD6, HTRA1, PHLDA1, B4GALT6, GPAT3, RIPK4, SLC1A1, PPP1R15A, TMEM156, ORAI2, CLDN3, ZNF467, UGCG, ADRB2, SQOR, PMEPA1, ZNF622, KLHL21, TOR4A, TTLL11, FBLIM1, USP37, ALDH1A3, AVPR2, STK40, PLCG2, CAPN5, OCIAD2, SLC20A1, SPDL1, NTNG2, ECE1, TPST1, CORO2B, CDK5, CDK6, NPAS2, PAXX, RNASE4, PRRG4, ADORA2B, RAC2, RSAD2, SH3RF2, ESAM, PRKCE, ANG, MYEOV, GPR39, HPS1, RAB32, TPSG1, PGAM4, ITGA1, IFI6, ACSF2, GNA12, SP100, RAPH1, GPR3, FAHD2B, THSD1, ATIC, SP110, PGBD1, TMEM132A, NCEH1, UBE2Z, GPNMB, RND3, TNS3, RAB11B, FZD2, PAQR7, TRIO, PTPRJ, SMOX, SCG2, MARCHF9, MXRA5, PSMB8, NUDT14, NOG, ABCA1, NEO1, NPC2, ZNF574, HOATZ, SEMA3A, VDR, CDH24, HOXD8, CST3, CAPN2, FAM107B, ITPKB, IER5, MED10, ADAMTS15, ASPHD2, ISM1, ASB9, DLX4, NKX3-1, STK17B, MRAP2, RFLNA, F8A3, CNN2, SIPA1L3, ISG20, S1PR2, ALDH3A1, C11orf68, PROCR, SLC10A3, GM2A, ZC3H15, RASA4B, LMO2, SSH1, IFIT3, TM4SF1, SAMD4A, ARHGDIA, DBNL, PCDH1, ZNF319, BZW1, HDAC4, CYP2S1, RASA4, GPSM3, GNG4, TWIST2, KIAA0319, HOXD9, SLIT2, COL5A1, HLA-DRB1, TGFBR2, SPTBN1, VGF, SULF2, DCTN1, FGF2, F8A1, ZNF408, TGFA, MEIS3, CSRP2, COL6A1, SLITRK6, RALB, ZDHHC14, PLEK2, OPTN, AKAP12, VIT, SLC8B1, RBM42, RAPGEF1, KLHL42, F8A2, SMURF2, TECPR2, IER3, TJP2, CYTH1, KIF3C, PLAAT4, EPHB4, HINT2, SMC2, BUB3, S1PR5, MTLN, TRADD, PMP22, OLFML2A, ITPRIP, MARVELD1, PDGFRL, CTSV, QSOX2, HOMER3, CHIC2, UBASH3B, LBX1, CARD11, SEMA4B, PSMD8, PACS1, CSF2RA, TP53I3, SULF1, HCN2, ZNF646, PRSS12, ZNF256, SHB, MED27, DLL1, POLE3, SVIL, EBF4, VEGFC, BORCS7, VWA5A, STARD10, SCPEP1, PECR, RTP4, SNPH, PSMB10, AGPAT2, ARL4C, CARD19, FJX1, BCAR3, DUSP28, DTYMK, PLEKHM1, NFE2L3, RNF25, RGL1, STK10, GOLGA7B, PLOD3, PI4K2A, OAS3, FBXO32, DRAM1, MAIP1, AGAP1, DCLK1, C2CD4C, DUSP6, TNFRSF10B, STEAP1, NT5C2, HKDC1, ABL1, PMVK, GPR176, MYADM, NFKB2, RETREG3, B3GNT2, ASAP2, ELOVL4, NFKBIE, HSD17B11, CASP8, SLC29A1, ISG15, CDH2, GPSM1, TEX10, KLF2, MTCH1, MAPK11, NOXA1, LGALS1, RNF208, SPRED3, CLCF1, NECTIN2, ZNF365, ITGB4, HGSNAT, PLBD2, AMOTL2, ATP5MC3, ANXA2, PLCD3, MBOAT7, SRXN1, TRIM47, PRR15, PDGFB, POLR2J2, TIGD5, RIN1, TDRD7, NR2F1, ANXA1, MFF, SFR1, LYPD3, STING1, MAP1B, CKAP2L, FEZ2, SERPINH1, PYGB, SYNE3, XYLT2, IL1A, CLDN23, MSANTD3, ELAPOR2, DNAJB2, AGPAT3, KIF2C, VSTM1, PWWP2B, AR, FOSL1, CENPB, RELA, RNF103, CDCA7L, KRTAP1-5, FMNL1, LMX1B, ATOH8, ZNF697, SULT1A1, ITGA6, PPP2R2C, SURF4, EVA1A, BOK, POMGNT2, DOLK, AP5B1, PDE2A, TTC7A, C19orf33, KCTD5, BMAL2, HSPA13, SPINDOC, CDKN2D, S100A6, SMIM3, TADA3, FLNA, VAMP8, BCL2L1, NXPE3, SPATA20, FOXL2, HIP1, ADGRG6, SOCS5, ATL1, MORC4, SYCE2, SLC2A1, UROS, BAIAP2, IL1B, GBP1, SPC25, CRABP2, NTAN1, CD163L1, FXYD5, TGFBR1, PLEKHA6, PEAR1, APLN, LAMC2, LYPD1, CCN1, KRT80, TGFBI, ASB6, PXDN, CDH13, ZNF358, ZG16B, PPP1R3F, ARPC2, MXD3, POGLUT3, GBP3, CRISPLD2, TRIM25, PDE6D, SIPA1, PTGER4, KLF7, CDCA8, ITGB1, RPL22L1, DCUN1D3, SFXN3, IFI44, TALDO1, PLSCR3, MYO5B, BMPR2, SARDH, SNX19, THBS1, WNT7B, ZNF618, OLA1, PAG1, H2AC6, TRAF1, FKBP9, KRT7, PIP, CALM2, P3H1, IRF9, HPSE, AIFM2, PRADC1, ZNF703, TLR4, TCF7L1, PGCKA1, APBB2, E2F4, IRF7, TMEM200B, COMMD1, H6PD, TPBG, CALM3, TNC, PGBD5, ITGA3, S1PR3, DCBLD2, SEL1L3, TSLIG3C, BRCA2, LRRC20, S1PR1, FMO4, MAN2B2, MGAT2, TK2, TOX2, ZNF704, TMBIM1, TGOLN2, ROR1, CD44, COPS9, CDT1, TRIP12, SAMD9L, SERINC1, SOX9, IQGAP3, MAP3K14, EVI2B, C8G, EPHA2, IGSF3, LGALS3BP, IL7R, GJB3, E2F1, STX1A, DCPH1, ARSD, YIPF5, ERLIN1, CUEDC2, CMKLR2, HJURP, PAQR8, TNFSF18, PARP9, RTL5, PCGF6, ZDHHC4, TUBGCP2, SAP30L, CCDC68, TRIM68, ANTXR2, HBEGF, MIS12, H2BC12, IL22RA1, SLC5A6, GMPPA, RELB, MMP19, TMSB4X, TIMP2, DUSP23, TRIM26, CDCP1, NT5E, PSG5, NEURL1B, FIBCD1, CCDC102A, MEX3D, GPR161, NEDD4L, GPR153, SEC61B, TRIM56, ALG2, KANK1, WDSUB1, LNPK, DAB2IP, DMTN, CCL2, NCF2, ACVR1, TMEM8B, LRRC75A, CCRL2, SLC27A4, ABHD2, RASSF3, ACTN1, STARD8, CMIP, CDCA5, RABGEF1, H2AC19, IFIT5, GSDME, ARMC9, RPL37A, HGS, FOXQ1, PAPSS2, ARHGAP26, NEMP2, FKBP15, VAT1, VSIR, AK1, BBLN

Column: Table_2.xlsx-down_5-8F-DDP_vs_5-8F-Unnamed_1
Caption: |log2(fold change)| > 1.5), among which 1,757 were upregulated and 1,473 were downregulated ( **Supplementary Tables 2**)  Click here for additional data file
Genes (1447): ATP1B3, WNT11, PAWR, FABP3, MZF1, MMAB, KCTD3, PLA2G3, PYROXD1, MYO1E, SYT12, TCF20, SNAI1, GFOD1, RASA2, FAM117B, NAGA, NFE2, CSDE1, FAM216A, TRIM29, DYNC2I1, RAD50, TTLL12, ME1, NCOR1, DNAJC2, TINCR, UST, SLC33A2, ARID5B, ENTPD2, GOPC, PTPN2, MTFP1, STARD4, TAF15, EIF1AX, SCARA5, NBEAL2, MRPS25, IGSF8, ANP32E, IFT81, BLMH, NAA25, EIF3L, TNNC1, PDE8A, OSBPL1A, PCCB, DNAJC13, DDX10, SMIM15, COL9A3, BAG2, DBT, TBC1D31, QSER1, CCR1, GYG2, ADAMTSL4, FAM162A, REEP6, SMIM20, UBE2V2, AP1G2, VPS36, MT-ATP6, EPB41, L3MBTL1, ZZZ3, FGFR4, C22orf39, SLC6A8, VIPR1, XPNPEP3, CNFN, RASGEF1A, NPIPB4, LMTK3, GOLIM4, DUSP2, EDIL3, PHYHIP, COMTD1, HOXC5, ENAH, DDTL, TIMM9, SNRNP48, TPD52L1, TENT5C, FDPS, ADAMTS6, PER1, KLHL4, INPP5J, AHR, WWP1, MT-ATP8, SPTBN2, HTATSF1, NUDT12, ZDHHC17, NUFIP2, CEP83, BCL6, COMMD8, HNRNPH3, TCERG1, NECAB3, FBXO33, CNST, TUT4, SOX2, HENMT1, MAP2K6, CCDC91, REST, CNOT2, AASDH, HBA1, C1QTNF1, ACTR6, MCAT, GRIN2D, JAK3, MKNK2, RIMKLB, PDHA1, WDR19, ZIC5, UBE2B, SCHIP1, NKTR, SPATA24, BMP6, TIMM21, RUMY3, SELENOO, MSS51, CD70, IL17RE, PRR14L, MMRN2, PLD1, PUM3, USP7, TP53INP2, DIS3, MARVELD2, SLC35H1, KCTD12, RTN4RL1, MRPL47, AGL, SETD6, GRK3, CYP51A1, KLF5, MTMR2, FKBP5, FADS1, HSPA4, BLTP3A, STON2, MARCKSL1, PRMT3, JADE3, TMEM135, LDB3, A4GALT, FBXO6, CTR9, PRPF39, EIF4A2, OFD1, SRP19, EML2, SNRPC, COMMD2, PRDM10, LIG3, CBS, THNSL1, RRM2B, MTARC1, S100P, MT-CO2, FASTKD3, AGAP6, RPS6KA3, SREK1, CANT1, GAGE2B, PCK2, GAGE12H, RHOBTB3, RCC2, HORMAD1, TLCD1, MTRF1, GAGE2A, ZNF121, CAAP1, ABCD3, ETS2, IFT80, DNMT3L, ZBED5, NSA2, ULK1, TOB1, MPZL3, PTPN6, DPPA2, PPIG, RPAP3, ASAP3, RLIM, CLTCL1, PIGA, LLGL2, SLC23A1, SREBF2, SUCLA2, ANKRD18A, MTX3, MT-CO1, SLC43A2, ADGRL1, PTPN11, SGSM3, PIK3R3, ZNF182, OPLAH, ANP32A, FASTKD1, ITSN1, ST6GAL1, NFIA, PGGT1B, ESF1, DBNDD2, VAPA, RALBP1, NOTUM, SIAH2, ESD, ZNF770, LZTFL1, CARNMT1, MIX23, GAGE12D, MSRB3, DSP, ELF3, RPUSD4, ACAT1, OXSM, TNF, RNF185, ECHDC1, NPIPB3, UTP15, MFN1, PKP3, ADSS1, PRAF2, ACSL1, IPO4, RFC4, SLC25A33, VEGFA, HS2ST1, ADAT2, DEFB1, TFAM, C1QBP, KMT5B, DDX21, RNF223, DUSP16, IDE, MRM3, S100A9, PTGR2, TJP3, PC, TMEM117, PPP2R2A, GK5, CLCNKB, COQ3, ARL14, SPARC, ALPK2, AP1M2, CMTM4, CENPV, RBMXL1, SAMM50, PPWD1, CABIN1, UCP2, NDUFS5, MDM2, HMGCS1, OVGP1, TMC5, EIF4B, POP5, ANKRD18B, SSB, MTUS1, LRP8, MIA3, FBXW9, EEF1E1, NEU1, SDHAF3, HNRNPH1, UQCRC2, PTMS, EP300, DIO2, BIVM, TOMM20, JADE2, HMOX1, SCARB1, PHACTR4, ERG28, USP9X, FOXI1, USO1, DHCR24, GAL, SBNO1, MSL1, NHERF1, MYBBP1A, CPSF2, VAV1, DDI2, ASCC3, THOC2, DDN, HEATR1, SLC19A2, EIF4G3, IARS2, TDG, MCCC1, PCED1B, SREK1IP1, CACNA2D4, NPY4R2, SMIM1, GAGE12F, DENND5B, POLR3B, MRPS15, BZW2, MYH10, APOC1, TMEM167A, KIF3A, METAP2, MISO1, RAVER2, MAP3K6, WNT6, WASHC5, BMP5, DZIP1, MBD4, MCF2L, TIMM44, PAQR6, ZSCAN31, CEBPA, HPS3, FAM174A, PIAS1, CFDP1, MYBPC2, LYRM7, AKR1B10, PPP1R2, ALPP, CDKN2B, INTS8, TOP2B, SLC33A1, COL1A1, JMY, RSL1D1, CFAP97, SLC16A5, NDUFAF2, HAGHL, MLLT10, B4GALNT4, MRGPRF, TMEM190, TFB2M, ABCE1, PSMB2, NARS2, SREBF1, FGFBP1, TNFSF10, CA9, PLAAT3, DNAJC21, ADGRG3, RAB20, BCAT1, HOMER1, NAP1L1, ARGLU1, DEPDC7, RHBDL1, SLC29A2, DLG1, ATP2B1, PCSK1, CKMT1B, C1orf198, ODC1, QPRT, EIF2S3, UBXN7, SUB1, LNP1, SELPLG, DPAGT1, MIPEP, AGTPBP1, DPYD, AFG3L2, MAK16, CCDC125, CHST11, ANKRD13C, TBC1D4, CORO6, IARS1, IPO5, GID8, GNL3, EGFLAM, EIF4G1, C11orf86, DHX33, PAXBP1, AQP3, TNIK, OPA1, HS6ST2, PHF14, MTERF3, PTEN, VTN, GTSF1, KREMEN2, CHAMP1, RAB3D, COBL, RANBP1, NDUFAF1, CHRNA9, GAGE2C, UBXN11, BRIX1, DYNC2H1, BGN, FXR1, MTMR9, FAM81A, SGPP1, SUZ12, RAB30, NHS, WDR90, LMO1, GAGE12C, PRTN3, FBLN1, MANF, NLGN2, NDUFA9, NEK8, RBM39, ZNF580, MID1IP1, STOM, CDPF1, USP24, DEPTOR, VGLL4, SRP72, PRICKLE3, USP4, PHKA1, ID3, NUP107, FBXO45, FBXL20, GUF1, CCAR1, DCP2, GRB7, TOMM22, USP13, CCDC28B, MTHFR, RAB12, TCF12, MTREX, RBM25, RBM26, POLR1F, ZBTB35, BCL3, PAICS, MPP7, XPOT, ICAM5, CLMP, MYLK3, KCNK5, TMEM216, PNN, MRPL45, CSF1R, RHOV, PTPN13, ARMCX5, TFRC, GRAMD2B, RBL2, HYAL1, LAPTM4B, HDAC10, LTV1, RIOK1, ATPSCKMT, FAM8A1, ACACA, FUNDC1, IGF2BP2, LY6D, NAE1, RINT1, NGLY1, CSE1L, AMER1, SAMD11, NAA16, KIZ, PDZK1, FAM156A, NBN, MTDH, TGFBR3, GTF2H2, RPL22, SLC25A17, FAM78A, ZNF692, HDHD5, NUCKS1, SGSM2, PALMD, ATG4C, TIMM17A, DDX55, LUM, CREG1, LRPPRC, LDLR, ACTC1, BMF, EIF2S2, SENP5, APOO, MLLT3, RABGGTB, GABRE, PPFIBP2, ANXA9, LRFN4, PPP3CA, ATF7IP2, PIERCE2, PTCD2, VWA8, TRABD, OMA1, PET117, RIMOC1, EXOSC8, SLC41A3, COMT, LONP1, GYS1, SMARCC1, ABCB7, TNS4, CMTM8, COL7A1, GLMN, GTF3C6, USP45, REEP1, VAV3, DMKN, AK4, MYSM1, TLE2, ABCG2, ABCC4, CCNA1, AGT, SLC27A5, AIFM1, PADI1, KIF21A, AHCTF1, KLF9, PATJ, CLASP2, ARFGAP3, FUOM, TMEM160, CCDC117, MGAT3, HLTF, CLDND2, USP47, NADK2, CAV2, MVD, PLIN4, CDS1, MAP6D1, MRM1, KANTR, SMARCB1, ACADM, DIMT1, PHEX, CHKB, MRPS28, KRAS, HNRNPH2, MRPL3, MUC5B, NLN, HERPUD1, GAGE12J, FOXC1, CLPX, GAGE12I, SOX18, DTX4, ELOVL6, PRRT1, PTPRK, CHKA, LRBA, RPA1, SNRPA1, MAPK15, SRSF11, ASMTL, SOS2, C1QTNF6, SPG21, CTXN1, AHI1, NSDHL, ALG3, MTFR1, ACSS2, LPAR5, ATRX, NARS1, CSPG4, FAM241A, SLPI, ACTL8, MIEF1, SHLD2, DBP, ORMDL3, SLFN11, HES7, PPM1H, SIK1, NDUFAF3, FRA10AC1, TOPBP1, CHCHD4, MZT1, SUPT3H, TPP2, AKT3, NPM1, TSLIG3B, METTL4, POLG2, FNBP4, TPMT, TMEM107, PNMT, GDPD3, IRX3, DICER1, DACT2, GFM1, EPPK1, SERPINB3, U2SURP, CBR4, TMCO6, UPK3B, CBX5, PPAN-P2RY11, PSMG1, PPP2R5A, TRIT1, BIRC7, TMEM69, PJA2, CLPB, PLOD2, FAM169A, SACK1B, ELOVL5, MSMO1, LUC7L3, ASS1, RMND5A, KDM5C, RCOR1, EGFL8, HSPA9, MB, ANKRD2, HDAC6, ROGDI, MBTD1, GSDMB, AARS1, TNFRSF18, PTPRR, TAF1D, UPF2, MSL2, PLA2G12A, ULK4, FXYD4, GOLPH3L, IFI30, OXSR1, DAZAP2, TMED8, TSEN2, ORAI3, NR2C1, FAIM, SLC4A7, IL21R, PAPOLA, DDIT4, FDFT1, NIPSNAP1, IFT74, CDKN1C, MAPK8IP1, FSTL3, KMT5C, RTN4IP1, PUS7, YARS1, SSBP3, DOT1L, EPRS1, MAP1LC3C, SARS2, GSTT1, ACAD9, DLG3, HK2, RFXAP, PTBP3, PAFAH1B1, PAX9, IMPDH2, TARS1, USP28, RSRC1, GMPS, SDR39U1, FASN, VARS1, IVNS1ABP, TAF2, ACAD11, FAM20B, ETFRF1, MCRIP2, ANKRD13B, LPCAT3, TRIM59, BRWD3, PCSK9, PITX1, MIA2, RNPC3, PTBP2, RASA1, FOXO4, CRYBG2, YES1, IFITM1, C5orf22, KGD4, MT-ND5, TMA16, UGT1A4, TSR1, HSD11B2, INTS13, ANXA8, NPIPB5, PRKAR2A, IDH3A, SEC31B, PPAT, CTH, ADM2, GNB4, MT-ND2, BCAT2, KDM1B, USP2, MAN2C1, CAND1, MUC13, ZNF165, FOLR1, PABPC1L, TASOR, UBL3, RRP15, SELENBP1, SACK1A, ANKRD10, TRIB3, ST13, ECI2, INSIG1, SLC6A9, RDX, DUSP9, SHOC1, APOC3, DHCR7, PRUNE2, EIF5B, ALDH5A1, LENG8, CAMKK1, VCF2, ARRDC3, SLCO1B3, DCUN1D5, KRT13, PEBP1, GEMIN2, SPTSSA, CKMT1A, CRIP1, FBXO2, GAGE2E, EXOC6, PTP4A1, KIAA1143, KLHL24, GSTM3, SLC38A1, OBI1, GRTP1, NUDT3, STAG1, SPAG7, PSAT1, NDUFA5, MOB3B, UBA5, PSMG4, MUC16, MRPS9, GAGE12E, GNPNAT1, LONRF1, TOMM34, CFAP119, LRP6, EYA3, DARS2, ADGRE2, TATDN1, TENT5A, RNF125, EXOSC7, NF1, UQCR10, MRRF, POR, PIK3C2B, TAF8, CASP14, GPCPD1, RUMY2, LTB4R, SMC1A, CASP9, RANBP9, DCAF13, HDIP1, USP16, DNPH1, PRSS56, RLF, NUDT9, IPMK, NFATC3, ANKHD1, ENOSF1, SPINK4, BTAF1, SPINT1, TXLNG, SNX5, LIG4, TFCP2, HACD2, SLC39A6, CSAD, INHBB, SLC39A10, CCDC61, HSDL2, GCAT, NRDC, BHLHE40, PAN2, YDJC, WARS2, RSRC2, MROH6, H2AC12, CFD, ACTR3B, SLTM, SMIM10, REEP5, FAR1, TSPYL2, IDH1, ADIPOR2, PLCE1, CPVL, CHCHD10, PDE3B, UBQLN2, RUMY1, RBM47, ZNF385A, ARHGEF16, ETFDH, PANK1, RILP, TOP1MT, MEST, TRMT10C, MACROD1, MED11, ACTL6A, SLC7A5, FAM156B, FBN2, YBX3, NAA15, CELSR1, DSEL, ECH1, YTHDC2, HSPA4L, UBE4B, NDUFB5, ATF1, EIF2A, CCNG2, BDH1, C1RL, RBM6, GNAQ, B9D1, TBC1D25, CEBPB, SUSD2, XPR1, KLHL30, ARHGEF3, TUBGCP3, TAMM41, USP14, GSTT2B, NQO2, OGT, HRK, FAM120A, S100A4, RNF39, PAK1IP1, OSGIN2, SUGT1, PARD6B, CCDC169, ATF4, PRXL2A, LARS1, C5orf34, OSBP2, GLP2R, TMEM154, SHPK, HSD17B8, GAGE1, TMEM53, UXT, ACLY, MVK, HMGCR, KIF5B, PLPP3, TERF1, TMEM256, LY6G5B, MAMDC4, ACO2, KRT81, SLC26A6, KLHL17, UBP1, PDE4D, SACM1L, FLYWCH2, EPB41L4A, CDA, RPS6KA1, RSL24D1, MSH5, YJEFN3, GPKOW, SERPINF1, GPATCH4, RBBP8, ATAD1, ZRANB2, RGS16, PRDX3, GABPA, CCDC71, PFDN6, NOC2L, MCC, GHDC, ASB13, EFR3B, PRP4K, OXCT1, CLASRP, ELP2, HECTD1, ERMP1, LRG1, THTPA, NACA, RUVBL1, C4B, ARAF, TYW3, NDC1, CREG2, TMPRSS3, SMCHD1, MARF1, XTBD1, P2RX5, CFAP298, SLC25A23, ALPI, UTP20, ZFC3H1, UNC5B, RAB26, PTER, GPBP1, DCTN6, DDT, SLC35G1, IDI1, GGPS1, SNTB2, SH3BP5, CLK2, MAPK1, RNF168, SLC25A36, LARP1B, PORCN, SLC25A1, USPL1, ARHGAP21, CLDN7, SS18L1, PPP3CB, ATP8B3, QPCTL, MAFA, SCNN1A, NBDY, HSP90B1, MT-ND6, PCCA, MT-ND4, NIPBL, ESRP2, ALDH7A1, BRWD1, LPIN1, GJA1, DNHD1, TRIM24, TGIF2, ALX4, MMUT, TXNDC17, MEOX1, PIK3R4, KDM6B, USP25, DDX46, RTN4R, TENM3, CPNE3, COX10, CKB, NCBP2AS2, CDH3, LGALS12, TNRC6B, RGPD2, IDH2, CCDC34, ST14, EBP, GMDS, SQLE, SDHB, BLM, WNT10B, NVL, CYSTM1, CARMIL1, CRELD2, PREPL, PRELID3B, TBK1, HES2, ZNF664, SLCO2A1, RB1CC1, GPT, SCD, PSME4, CWC27, STEAP4, SESN1, SPACA6, GAGE12G, FEM1B, RPAIN, PIGL, FCHO1, MRPL42, SLC25A32, COX7B, DTWD2, TRIB1, NFS1, ARFGEF2, NEMF, LSS, PIK3C2A, EPS8L3, INTS11, CCNL1, MTPAP, TFAP2A, AK6, KIF13A, ARRB2, RBBP6, MRPS27, RHOT1, PLXNB1, TBL1XR1, ACAT2, BTBD3, CXXC5, MUC1, GCSH, WDR89, IREB2, TLCD2, PANK3, SDF2L1, MGST1, SETD2, RPRD1A, GCH1, PARL, PDGFRB, IL1RAP, EGLN3, NR4A1, PTGDS, GOLGA8A, VWA7, CAMSAP3, INSL4, TUBB4A, PES1, LANCL1, STAT5B, ESPN, ERCC4, CCN5, MAP3K21, HERC4, ING1, ADAMTSL5, TENT5B, NOL7, SEMA6D, SOS1, CSDC2, MT-ND1, DDX17, PIK3CB, FBXL6, SLC25A4, MCCC2, ATP9A, IRAK4, NRXN2, PIBF1, LAS1L, SFI1, PDE5A, LBHD1, GDPD1, ECSIT, RPL7L1, ZBED3, SNCG, CHRD, RHOBTB1, AMMECR1, FOXO6, TPM2, SCML2, ARL15, MOSPD2, GJC2, PDE7A, RAD21, PPP1R15B, SEMA3B, GOLGA8B, STT3B, OGDHL, NDUFV2, UPF3B, A2M, SBF2, KYAT3, PAN3, TAF12, DNAJC19, ATR, RAB11FIP4, MISP, DYNC1LI1, HMGN2, CLCN6, C4BPB, DLD, PNPLA3, GAGE13, RUMY4, ZBED4, SNX2, RHOD, UBTD2, TRAP1, SCO1, TMEM81, LGR4, BTG2, RPL14, PGGHG, DHX36, EVI5, TSHZ2, NUP210, RSKR, HEY1, MAP7, EXOC3L4, ANXA8L1, SOHLH2, YEATS4, DLAT, GUCA1B, PARVB, HNRNPA1, EBPL, TNFSF9, ARHGAP11A, KLHL8, DCUN1D1, TSPAN13, NTHL1, WBP4, RDH11, KDM1A, C11orf71, CCDC25, EPM2AIP1, JARID2, DENND4A, PDCD4, GPR20, GNAZ, WDR13, XRCC6, HSD17B7, BAZ1A, PPM1L, BAG1, SMOC1, AGER, DMAC2L, OLR1, RCOR2, KLK6, GJB5, FECH, L2HGDH, SIDT2, ALPG, MICALL2, RABEP1, AMN1, CA2, FKBP4, RAB17, PLTP, SNRPD3, RSPH4A, HEATR5A, TDRD3, HMGN5, THOC1, WDR4, SRPK1, ALKBH7, GTF2A1, SERPINF2, SERPINB4, ZNF639, POLR2G, UBXN8, MFAP5, LDHB, IBTK, YY1, KRT17, SERBP1, SEH1L, UGT1A6, EZH1, DNMT3B, TCIM, HNF4A, ALDOC, PNISR, ISYNA1, TRMT11, GAGE2D, DNM1L, DHRS11, CCSAP, MMP13, FGFR3, CEBPD, C4A, ADRA2C, SPON2, TCAIM, INHBE, BMS1, NREP, LTA4H, SCCPDH, SENP6, PIM2, CPS1, CNOT6L, ERCC5, AUNIP, SLC12A3, CCDC77, KLRC3, ARG2, ZCCHC7, FAM76B
